Source: Rummagene, which extracts columns of genes from supplementary tables. Genes are given as human symbols even where the study used another organism, and not in the table's order.

Genes (6): CXCL1 CXCL10 CXCL9 IL10 IL2 IL6
Column: EJI-51-2074-s001.docx-1-Unnamed_0; EJI-51-2074-s001.docx-2-Unnamed_0

Paper: PMC8237068
